Paper: PMC9718398 (part 6 of 9)
Gene lists read by software from the paper's tables and supplementary files (Rummagene). Names were converted to human gene symbols, whatever the organism studied; row order is not kept.

Column: pgen.1010495.s014.xlsx-RAD51C_BioID_HU-PreyGene
Genes (2344): AAAS, AACS, AAR2, AARS1, AARS2, AASDHPPT, AASS, AATF, ABCB1, ABCB10, ABCB7, ABCD3, ABCE1, ABCF1, ABCF2, ABCF3, ABL2, ACAA1, ACACA, ACACB, ACAD11, ACAD9, ACADSB, ACAT1, ACAT2, ACIN1, ACLY, ACO2, ACOT2, ACOT7, ACOT9, ACP1, ACSF2, ACSF3, ACSL3, ACSL4, ACTN1, ACTN4, ACTR1A, ACTR2, ACTR3, ADAM7, ADAR, ADD1, ADD3, ADGRE5, ADNP, ADPRS, ADRM1, ADSL, AFDN, AFF4, AFG2A, AFG2B, AFG3L2, AGAP3, AGFG1, AGK, AGPAT1, AGPS, AGTPBP1, AHCTF1, AHCY, AHCYL2, AHNAK, AHSA1, AIF1L, AIFM1, AIMP1, AIMP2, AIP, AK1, AK2, AK6, AKAP1, AKAP8, AKAP8L, AKT1, AKT2, ALDH18A1, ALDH1B1, ALDH2, ALDH4A1, ALDH7A1, ALDH9A1, ALDOA, ALDOC, ALG12, ALK, ALYREF, AMER1, AMY2B, ANAPC1, ANAPC4, ANAPC5, ANAPC7, ANGEL2, ANKFY1, ANKH, ANKHD1-EIF4EBP3, ANLN, ANP32B, ANP32E, ANXA1, ANXA11, ANXA2, ANXA4, ANXA5, ANXA6, ANXA7, AP1B1, AP1G1, AP1M1, AP1S1, AP2A1, AP2A2, AP2B1, AP2M1, AP3B1, AP3D1, AP3M1, AP3S1, APAF1, APBB1, APEX1, API5, APLP1, APOOL, APRT, AQR, ARAF, ARCN1, ARF1, ARF4, ARF5, ARF6, ARFGAP1, ARG1, ARHGAP1, ARHGDIA, ARHGEF2, ARID1A, ARID1B, ARID2, ARID3A, ARID3B, ARID5B, ARL1, ARL6IP4, ARL6IP5, ARMC9, ARPC4, ARPIN-AP3S2, ASCC3, ASH2L, ASNS, ASS1, ATAD1, ATAD2, ATAD3A, ATAD3B, ATAD5, ATAT1, ATG7, ATIC, ATP1A1, ATP1A3, ATP1B3, ATP2A2, ATP2A3, ATP2B1, ATP5F1C, ATP5MF-PTCD1, ATP5MG, ATP5MK, ATP5PB, ATP5PD, ATP5PO, ATP6V0A1, ATP6V1A, ATP6V1B2, ATP6V1C1, ATP6V1H, ATR, ATRX, ATXN10, ATXN2, ATXN2L, AURKAIP1, AURKB, BABAM2, BAG2, BAP1, BASP1, BAZ1A, BAZ1B, BAZ2A, BBX, BCAS2, BCCIP, BCKDK, BCL11A, BCLAF1, BCOR, BCORL1, BDH2, BEND3, BEX3, BID, BIRC6, BLM, BLMH, BLVRA, BLVRB, BMS1, BOD1L1, BOP1, BPTF, BRAF, BRAT1, BRCA1, BRCA2, BRD2, BRD4, BRIP1, BRIX1, BRMS1L, BROX, BSG, BTAF1, BTF3, BTF3L4, BUB1B, BUB3, BUD13, BUD31, BYSL, C11orf58, C17orf75, C1QBP, C1orf35, C1orf52, C6orf120, CACTIN, CACYBP, CAD, CALML5, CALR, CALU, CAMK2B, CAMK2D, CAND1, CAND2, CANX, CAP1, CAPN1, CARHSP1, CARS1, CARS2, CASP14, CASP8, CASZ1, CAT, CBFB, CBS, CBX1, CBX2, CBX3, CBX5, CCAR1, CCAR2, CCDC174, CCDC47, CCNK, CCNL2, CCNT1, CCT2, CCT3, CCT4, CCT5, CCT6A, CCT7, CCT8, CD2BP2, CDC23, CDC27, CDC37, CDC42, CDC42BPB, CDC45, CDC5L, CDC7, CDC73, CDCA2, CDIPT, CDK1, CDK11A, CDK11B, CDK12, CDK13, CDK2, CDK4, CDK5, CDK6, CDK9, CDKN2AIP, CDS2, CDSN, CEBPZ, CENPC, CENPV, CEP85, CETN2, CFAP298, CFAP410, CFDP1, CFL2, CHAF1B, CHAMP1, CHCHD2, CHD1, CHD3, CHD4, CHD6, CHD7, CHD8, CHERP, CHGB, CHID1, CHMP2B, CHMP4B, CHORDC1, CHTOP, CHUK, CIC, CIZ1, CKAP2, CKAP4, CKAP5, CKB, CLASP1, CLCC1, CLIC1, CLINT1, CLK3, CLN6, CLPB, CLPP, CLPTM1, CLPTM1L, CLSPN, CMAS, CMPK1, CMTR1, CNDP2, CNIH4, CNN2, CNN3, CNNM3, CNOT1, CNOT10, CNOT11, CNOT3, COASY, COIL, COLGALT1, COMMD3-BMI1, COMMD4, COPA, COPB1, COPB2, COPE, COPG1, COPG2, COPS2, COPS3, COPS4, COPS5, COPS8, COPZ1, COQ8A, COQ8B, CORO1B, CORO7, COTL1, COX15, COX17, COX5A, COX7A2, COXFA4, CPNE1, CPNE3, CPSF1, CPSF2, CPSF3, CPSF4, CPSF6, CPSF7, CPVL, CRK, CRKL, CRNKL1, CRTAP, CS, CSDE1, CSE1L, CSK, CSNK1A1, CSNK1E, CSNK2A1, CSNK2A2, CSNK2B, CSRP2, CSTB, CSTF2, CSTF3, CTBP1, CTBP2, CTCF, CTNNB1, CTNNBL1, CTPS1, CTPS2, CTR9, CTSB, CTTN, CTU1, CUL1, CUL2, CUL3, CUL4B, CUL5, CUX1, CWC15, CWC22, CYB5R3, CYC1, CYCS, CYFIP1, CYFIP2, CYP51A1, DAD1, DAP3, DARS2, DAZAP1, DBNL, DCLK1, DCP1A, DCPH1, DCTN1, DCXR, DDB1, DDOST, DDX1, DDX10, DDX11, DDX18, DDX19A, DDX19B, DDX20, DDX21, DDX23, DDX24, DDX27, DDX31, DDX39A, DDX39B, DDX3X, DDX41, DDX42, DDX46, DDX47, DDX50, DDX52, DDX54, DDX55, DDX56, DDX6, DENND6A, DERL2, DFFB, DGCR8, DHCR7, DHFR, DHRS7B, DHX16, DHX29, DHX30, DHX36, DHX38, DHX40, DHX8, DIABLO, DIAPH1, DIDO1, DIMT1, DIS3, DKC1, DLAT, DLD, DLST, DMAP1, DNAAF5, DNAJA1, DNAJA2, DNAJA3, DNAJB1, DNAJB11, DNAJC10, DNAJC11, DNAJC2, DNAJC21, DNAJC7, DNM1L, DNM2, DNM3, DNMBP, DNMT1, DNMT3A, DNTTIP2, DOCK11, DOCK4, DOCK7, DOLPP1, DONSON, DOT1L, DPM1, DPP3, DPY30, DRG1, DRG2, DROSHA, DSC1, DSC3, DSG1, DSP, DSTN, DTL, DUS3L, DUT, DVL2, DVL3, DYM, DYNC1H1, DYNC1I2, DYNC1LI1, DYNC1LI2, DYNC2H1, DYNLL1, DYNLRB1, DYNLT1, E2F6, EARS2, EBNA1BP2, EBP, ECD, ECH1, ECPAS, EDC3, EDC4, EED, EEF1A2, EEF1E1, EEF2, EEFSEC, EFHD2, EFL1, EFTUD2, EHD4, EHMT1, EHMT2, EIF1AY, EIF2AK2, EIF2B2, EIF2B3, EIF2D, EIF2S2, EIF2S3, EIF3A, EIF3B, EIF3C, EIF3D, EIF3E, EIF3F, EIF3G, EIF3H, EIF3I, EIF3L, EIF3M, EIF4A1, EIF4A2, EIF4A3, EIF4E, EIF4E2, EIF4G1, EIF4G2, EIF4H, EIF5A, EIF5B, EIF6, ELAC2, ELAVL1, ELF2, ELL, ELMOD2, ELOA, ELOB, ELOC, ELP1, ELP3, EMC1, EMC3, EMD, EMG1, EML4, EMSY, ENAH, ENO1, ENOPH1, ENSA, EP400, EPB41, EPB41L2, EPB41L3, EPHA2, EPPK1, EPRS1, ERAP1, ERBIN, ERCC3, ERCC4, ERGIC2, ERGIC3, ERH, ERLIN1, ERLIN2, ERO1A, ESF1, ESRRA, ESS2, ESYT1, ESYT2, ETF1, ETFA, ETFB, EWSR1, EXOC1, EXOC2, EXOC4, EXOSC10, EXOSC2, EXOSC3, EXOSC6, EXOSC7, EXOSC8, EXOSC9, EZR, FABP5, FAF2, FAM120A, FAM50A, FAM91A1, FANCD2, FANCI, FAR1, FARSA, FARSB, FASN, FASTKD2, FASTKD4, FASTKD5, FAU, FBL, FBXO7, FBXW11, FDPS, FDXR, FEN1, FH, FHL1, FIP1L1, FKBP1A, FKBP4, FKBP8, FLAD1, FLII, FLNB, FLOT1, FLOT2, FLYWCH2, FNBP4, FOCAD, FOXC1, FOXK2, FOXRED2, FRYL, FSCN1, FTSJ3, FUBP1, FUBP3, FUS, FXR1, FXR2, G3BP1, G3BP2, G6PD, GAK, GALK1, GALNT2, GANAB, GAPDH, GAPVD1, GART, GATAD2A, GATAD2B, GATB, GATD3, GBE1, GBF1, GCDH, GCLC, GCLM, GCN1, GDI1, GDI2, GEMIN4, GEMIN5, GET4, GFM1, GFM2, GFPT1, GGA2, GIGYF2, GINS1, GIT2, GK, GLMN, GLOD4, GLRX3, GLS, GLUD1, GLYR1, GMDS, GMPPA, GMPS, GNA11, GNA13, GNAI2, GNAI3, GNAQ, GNAS, GNB4, GNL1, GNL2, GNL3, GNPAT, GPALPP1, GPATCH1, GPATCH4, GPATCH8, GPHN, GPHRA, GPI, GPN3, GPR180, GPS1, GRPEL1, GRSF1, GRWD1, GSE1, GSK3A, GSK3B, GSPT1, GSTK1, GSTZ1, GTF2A1, GTF2A2, GTF2E2, GTF2F1, GTF2F2, GTF2H1, GTF2H3, GTF2I, GTF3C1, GTF3C2, GTF3C3, GTF3C4, GTF3C5, GTPBP1, GTPBP4, GTSE1, GXYLT1, GYS1, GZMA, H1-0, H1-3, H2AC1, H2AC19, H2AC6, H2AC8, H2AJ, H2AX, H2AZ1, H2BC13, H2BC26, H3-3A, H3C7, H4C11, HACD3, HACL2, HADH, HADHA, HADHB, HARS1, HAT1, HAUS5, HAX1, HBS1L, HCFC1, HDAC1, HDAC2, HDAC6, HDGF, HDGFL2, HDHD5, HDLBP, HEATR1, HEATR3, HEATR5A, HEATR5B, HECTD1, HECTD3, HELLS, HELZ, HERC2, HEXIM1, HIGD1A, HIP1R, HIVEP1, HK1, HK2, HLCS, HM13, HMBS, HMGA1, HMGA2, HMGB1, HMGN1, HMGN2, HMGN3, HMGXB4, HNRNPA1L2, HNRNPDL, HNRNPF, HNRNPH3, HNRNPLL, HNRNPUL1, HNRNPUL2, HP1BP3, HPF1, HSD17B10, HSD17B12, HSD17B4, HSDL1, HSDL2, HSP90B1, HSPA14, HSPA2, HSPA4, HSPA4L, HSPB1, HSPE1, HSPH1, HTATSF1, HTT, HUWE1, HYOU1, IARS1, IARS2, ICE1, ICE2, ICMT, IDE, IDH2, IDH3A, IDH3B, IDH3G, IDI1, IFIT5, IFRD1, IFRD2, IGBP1, IGF2BP2, IGF2BP3, IK, ILK, ILKAP, IMMT, IMP3, IMPA2, IMPDH2, INA, INF2, INPP1, INPPL1, INTS2, INTS3, INTS4, IPO11, IPO4, IPO5, IPO7, IPO8, IPO9, IQGAP1, IQGAP2, IQGAP3, IRAK1, IRF2BP1, IRF2BP2, IRS4, ISOC2, ISY1, ITPA, ITPR3, IVD, JMJD1C, JPT1, JPT2, JUN, JUP, KAT7, KCMF1, KCTD12, KDELR2, KDM1A, KDM3B, KHDRBS1, KHSRP, KIAA1143, KIF14, KIF18B, KIF1A, KIF1C, KIF20B, KIF22, KIF23, KIF2A, KIF2C, KIF3B, KIF4A, KIF5B, KIFBP, KIFC1, KMT2A, KMT2B, KMT2D, KNL1, KNOP1, KPNA1, KPNA2, KPNA3, KPNA4, KPNA5, KPNA6, KPNB1, KPRP, KRI1, KRR1, KTI12, L3MBTL3, LAGE3, LAMA2, LAMB2, LAMC1, LARP1, LARP4, LARP7, LARS1, LARS2, LAS1L, LBR, LCLAT1, LCP1, LDHA, LDHB, LEMD3, LENG8, LEO1, LGALS3BP, LGALS7B, LIG1, LIG3, LIMA1, LIN54, LMAN1, LMF2, LMNA, LMNB1, LMNB2, LMO2, LONP1, LPCAT1, LRBA, LRP1B, LRPPRC, LRRC1, LRRC40, LRRC41, LRRC47, LRRC59, LRWD1, LSG1, LSM12, LSM2, LSM3, LSM4, LSM8, LTA4H, LTN1, LTV1, LUC7L2, LUC7L3, LYAR, LYPLA2, LYZ, MACF1, MACROH2A1, MAD2L2, MAGED2, MAGOH, MAGT1, MAIP1, MAK16, MAP1B, MAP1S, MAP2K1, MAP2K2, MAP2K3, MAP2K7, MAP4K4, MAP4K5, MAP7D3, MAPK1, MAPK3, MAPRE1, MAPRE2, MARCKS, MARCKSL1, MARK3, MASTL, MAT2A, MAT2B, MATR3, MBD2, MBD3, MBOAT7, MCCC1, MCCC2, MCM2, MCM3, MCM4, MCM5, MCM6, MCM7, MCMBP, MCU, MDC1, MDH2, MDN1, ME1, MECP2, MED1, MED14, MED24, MEGF8, MEN1, MEPCE, METTL13, METTL14, METTL2B, METTL3, MFAP1, MGA, MGST1, MICOS13, MICU2, MIER1, MKI67, MKRN2, MLF2, MLH1, MLLT6, MMACHC, MMGT1, MMS19, MOCS3, MOGS, MON2, MORC2, MORC3, MOV10, MPC2, MPDU1, MPHOSPH10, MPHOSPH8, MPP1, MPV17, MRE11, MRGBP, MRI1, MRM3, MRPL10, MRPL13, MRPL16, MRPL19, MRPL21, MRPL22, MRPL24, MRPL27, MRPL28, MRPL37, MRPL38, MRPL4, MRPL41, MRPL45, MRPL47, MRPL48, MRPL53, MRPL9, MRPS14, MRPS15, MRPS16, MRPS2, MRPS21, MRPS22, MRPS25, MRPS27, MRPS30, MRPS31, MRPS34, MRPS35, MRPS5, MRPS9, MRTFB, MRTO4, MSANTD2, MSH2, MSH3, MSH6, MSI1, MSL1, MSL3, MSMO1, MSN, MT-ATP6, MT-CO2, MT-ND1, MT-ND4, MTA1, MTA2, MTA3, MTCH1, MTCH2, MTFP1, MTHFD1, MTHFD1L, MTHFD2, MTMR6, MTOR, MTPAP, MTPN, MTREX, MTX1, MUC19, MUCL1, MYBBP1A, MYBL2, MYL12B, MYO19, MYO1B, MYO1D, MYO6, MYO9B, NAA10, NAA15, NAA25, NAA50, NABP2, NACA, NACC1, NAMPT, NAP1L1, NAP1L4, NARS1, NASP, NAT10, NBN, NCAPD2, NCAPD3, NCAPG, NCAPG2, NCAPH, NCBP1, NCBP3, NCCRP1, NCDN, NCKAP1, NCLN, NCOA1, NCOA5, NCOA6, NCOR1, NDC1, NDRG1, NDUFA10, NDUFA13, NDUFA6, NDUFA9, NDUFB4, NDUFS8, NEB, NEDD8, NEK9, NELFB, NELFE, NF1, NF2, NFIA, NFIC, NFKB2, NFRKB, NGDN, NHP2, NIP7, NIPBL, NIPSNAP1, NIPSNAP2, NISCH, NKAP, NKRF, NMD3, NME1-NME2, NME2, NMT1, NNT, NOC2L, NOC3L, NOC4L, NOL10, NOL11, NOL6, NOL8, NOL9, NOLC1, NOM1, NOMO2, NOP14, NOP2, NOP56, NOP58, NOPCHAP1, NOSIP, NPEPPS, NPM3, NR2C1, NRDC, NSA2, NSD1, NSD2, NSD3, NSDHL, NSF, NSFL1C, NSRP1, NSUN2, NT5C2, NT5DC1, NT5DC2, NTMT1, NUBP2, NUCKS1, NUDC, NUDCD1, NUDCD2, NUDT19, NUDT21, NUDT4, NUFIP2, NUMA1, NUP107, NUP133, NUP153, NUP155, NUP160, NUP188, NUP205, NUP210, NUP214, NUP50, NUP62, NUP85, NUP93, NUP98, NVL, NXF1, NXN, OAT, OGA, OGDH, OGFOD1, OGFR, OGT, OLA1, OPA1, ORC2, ORC3, ORC5, OSBPL1A, OSBPL8, OSBPL9, OSGEP, OTUB1, OTULIN, OXA1L, OXCT1, OXSR1, P3H1, P4HA1, P4HA2, P4HB, PA2G4, PACS1, PAF1, PAFAH1B2, PAICS, PAK3, PAK4, PALB2, PALD1, PANK4, PAPOLA, PAPSS2, PARK7, PARL, PARN, PATL1, PAXBP1, PAXIP1, PBRM1, PC, PCBP1, PCBP2, PCCA, PCCB, PCID2, PCM1, PCMT1, PCNA, PCNP, PDCD11, PDCD2L, PDCD5, PDCD6, PDCD6IP, PDE12, PDHA1, PDHX, PDIA3, PDIA4, PDIA6, PDLIM1, PDPK1, PDS5A, PDS5B, PDXDC1, PDXP, PEF1, PEG10, PELP1, PES1, PFAS, PFDN2, PFKL, PFKM, PFKP, PFN1, PFN2, PGAM1, PGAM5, PGD, PGK1, PGM1, PGM3, PHAX, PHB1, PHB2, PHC3, PHF10, PHF2, PHF21A, PHF3, PHF5A, PHF6, PHF8, PHGDH, PHIP, PI4KA, PIAS2, PICALM, PIGK, PIGO, PIGS, PIGT, PIGU, PIK3R4, PIN1, PIN4, PIP4K2C, PKM, PKN1, PKN2, PKP1, PKP2, PLAA, PLCG1, PLCG2, PLD3, PLEC, PLOD1, PLOD3, PLRG1, PLS1, PLS3, PML, PMPCA, PMPCB, PMS1, PNISR, PNKP, PNN, PNO1, PNP, PNPT1, POF1B, POGLUT3, POGZ, POLA1, POLA2, POLD1, POLD2, POLD3, POLDIP3, POLE, POLL, POLR1A, POLR1C, POLR2A, POLR2B, POLR2C, POLR2E, POLR2H, POLR3A, POLR3C, POLRMT, PON2, POP1, POP4, PPA1, PPAN-P2RY11, PPFIA1, PPHLN1, PPIA, PPIB, PPIE, PPIF, PPIH, PPIL1, PPIL2, PPIL3, PPIL4, PPM1F, PPM1G, PPME1, PPP1CA, PPP1CC, PPP1R10, PPP1R2, PPP1R7, PPP1R8, PPP2CA, PPP2R1A, PPP2R2A, PPP4C, PPP4R2, PPP4R3A, PPP5C, PPT1, PQBP1, PRCC, PRCP, PRDX2, PRDX3, PRDX6, PREP, PRH1, PRIM1, PRKAA1, PRKAB1, PRKACA, PRKAG1, PRKAR1A, PRKAR2B, PRKCA, PRKCD, PRKCI, PRKCSH, PRKDC, PRMT1, PRP4K, PRPF19, PRPF3, PRPF38A, PRPF38B, PRPF4, PRPF40A, PRPF6, PRPS1L1, PRPS2, PRRC2B, PRUNE1, PSAT1, PSIP1, PSMA1, PSMA2, PSMA3, PSMA4, PSMA5, PSMA6, PSMA7, PSMB1, PSMB4, PSMC1, PSMC2, PSMC3, PSMC4, PSMC5, PSMC6, PSMD1, PSMD10, PSMD11, PSMD12, PSMD13, PSMD14, PSMD2, PSMD3, PSMD4, PSMD6, PSMD7, PSMD8, PSME3, PSME3IP1, PSMF1, PSPC1, PTBP1, PTBP2, PTBP3, PTCD3, PTDSS2, PTGES3, PTMA, PTMS, PTOV1, PTPN1, PTPN11, PTPN23, PTPN9, PTRH2, PUF60, PUM1, PUM3, PURA, PURB, PUS1, PUS7, PWP2, PXMP2, PYCR2, PYGB, PYGL, PYM1, QNG1, QRSL1, QSER1, RAB10, RAB11B, RAB14, RAB18, RAB1A, RAB1B, RAB21, RAB2A, RAB3GAP1, RAB3GAP2, RAB40A, RAB5A, RAB5C, RAB6A, RAB7A, RAB8A, RABL3, RABL6, RACGAP1, RACK1, RAD21, RAD50, RAD51B, RAD51D, RAE1, RAI1, RALGAPB, RALY, RAN, RANBP1, RANBP2, RANBP3, RANBP6, RANGAP1, RAP1B, RARS1, RARS2, RASA1, RAVER1, RB1, RBBP4, RBBP5, RBBP6, RBBP7, RBBP9, RBFOX2, RBM11, RBM12, RBM12B, RBM14, RBM15, RBM17, RBM19, RBM20, RBM22, RBM25, RBM26, RBM27, RBM28, RBM3, RBM33, RBM34, RBM39, RBM4, RBM7, RBMX, RCC1, RCC2, RCL1, RCOR1, RCOR3, RDH11, RDH14, RDX, RECQL, RELA, RER1, REXO4, RFC1, RFC2, RFC3, RFC4, RFC5, RFK, RFTN1, RFX1, RFX5, RHEB, RHOT2, RIF1, RING1, RINT1, RIOK2, RIOX2, RLF, RMND1, RNF113A, RNF2, RNF20, RNF213, RNGTT, RNH1, RNPEP, RNPS1, RO60, ROCK2, RPA1, RPA2, RPAP1, RPF2, RPL14, RPL18A, RPL22, RPL24, RPL26, RPL27A, RPL28, RPL29, RPL32, RPL34, RPL35, RPL35A, RPL36A, RPL36AL, RPL37, RPL37A, RPL7L1, RPN1, RPN2, RPP14, RPP30, RPP40, RPRD1B, RPRD2, RPS10, RPS12, RPS13, RPS15, RPS17, RPS21, RPS23, RPS24, RPS27, RPS27A, RPS27L, RPS29, RPS4Y2, RPS5, RPS6KA1, RPS6KA3, RPS6KB2, RPS7, RPSA, RPTOR, RRBP1, RREB1, RRM1, RRM2, RRP1, RRP12, RRP15, RRP1B, RRP7A, RRS1, RSL1D1, RSRC2, RSU1, RTCA, RTCB, RTF1, RTRAF, RUVBL1, SACM1L, SACS, SAE1, SAFB, SAFB2, SALL1, SALL2, SAMHD1, SAMM50, SAP18, SAP30BP, SAR1A, SAR1B, SARM1, SARNP, SARS2, SART1, SART3, SATB1, SATB2, SBDS, SBNO1, SBSN, SCAF1, SCAF11, SCAF4, SCAMP3, SCCPDH, SCFD1, SCML2, SCO2, SCRIB, SCYL1, SCYL2, SDHA, SDR39U1, SEC11A, SEC16A, SEC22B, SEC23A, SEC23B, SEC23IP, SEC24A, SEC24B, SEC24C, SEC31A, SEC61A1, SEC61A2, SEC63, SEH1L, SELENOO, SEMA3G, SEMA4F, SENP3, SEPTIN7, SEPTIN9, SERBP1, SERPINB1, SERPINB12, SERPINB3, SERPINB6, SERPINH1, SESN2, SET, SETD1A, SETD2, SETDB1, SF1, SF3A1, SF3A2, SF3A3, SF3B2, SF3B4, SF3B5, SF3B6, SFSWAP, SFXN1, SFXN2, SFXN4, SGF29, SGO2, SGTA, SH3BGRL2, SHMT2, SHPK, SIN3A, SIN3B, SKIC2, SKIC3, SKIC8, SKP1, SLC16A1, SLC19A1, SLC1A5, SLC25A1, SLC25A10, SLC25A11, SLC25A13, SLC25A17, SLC25A19, SLC25A22, SLC25A3, SLC25A4, SLC27A2, SLC2A1, SLC30A7, SLC33A1, SLC35F6, SLC39A14, SLC39A7, SLC4A7, SLC7A5, SLFN11, SLK, SLTM, SLU7, SLX9, SMAD5, SMAD9, SMAP2, SMARCA1, SMARCA4, SMARCA5, SMARCAD1, SMARCB1, SMARCC1, SMARCC2, SMARCD2, SMARCE1, SMC1A, SMC2, SMC3, SMC4, SMCHD1, SMG8, SMN2, SMNDC1, SMPD4, SND1, SNRNP200, SNRNP40, SNRPA, SNRPA1, SNRPB2, SNRPC, SNRPD2, SNRPF, SNRPG, SNTB2, SNU13, SNW1, SNX2, SNX6, SOAT1, SON, SOX6, SP1, SPANXN2, SPATS2L, SPC24, SPCS3, SPDL1, SPEN, SPG7, SPNS1, SRBD1, SREK1, SRM, SRP14, SRP19, SRP54, SRP68, SRP72, SRP9, SRPK1, SRPK2, SRPRA, SRPRB, SRR, SRRM1, SRRM2, SRRT, SRSF1, SRSF10, SRSF11, SRSF2, SRSF3, SRSF4, SRSF6, SRSF7, SSB, SSR3, SSR4, SSRP1, STAG2, STAT1, STAT3, STAU1, STEEP1, STIP1, STK11IP, STK26, STK33, STMN1, STOML2, STRAP, STRBP, STT3A, STT3B, STUB1, STXBP2, SUB1, SUCLA2, SUCLG1, SUCLG2, SUDS3, SUGP1, SUGP2, SUGT1, SULT1A1, SUMO2, SUN1, SUPT16H, SUPT3H, SUPT5H, SUPT6H, SUPT7L, SURF4, SURF6, SUZ12, SYK, SYMPK, TAB2, TAF1, TAF15, TAF4, TAF5L, TAF6, TAF7, TAF9B, TAGLN2, TALDO1, TAMM41, TAOK1, TAP2, TARDBP, TARS1, TASOR, TASOR2, TBC1D10B, TBC1D15, TBC1D9B, TBCA, TBCB, TBCD, TBCE, TBL2, TBL3, TCERG1, TCF20, TCOF1, TCP1, TECR, TELO2, TES, TET1, TEX10, TEX15, TFAP2A, TFCP2, TFDP1, TFIP11, TFRC, TGM3, THADA, THOC2, THOC3, THOC5, TIGAR, TIMM17B, TIMM23, TIMM23B, TIMM44, TIMM50, TIPRL, TJP1, TJP2, TK1, TKT, TLE3, TLN1, TM9SF3, TMCO1, TMED10, TMED2, TMED5, TMED7-TICAM2, TMEM126A, TMEM165, TMEM205, TMEM209, TMEM263, TMEM33, TMEM41B, TMEM97, TMOD2, TMPO, TMT1A, TMTC3, TMX2, TNIK, TNPO1, TNPO3, TOE1, TOMM22, TOMM40, TOP1, TOP2A, TOP2B, TOP3A, TOPBP1, TOR1A, TOR1AIP1, TOR1AIP2, TOX4, TP53, TP53BP1, TP53RK, TPI1, TPM1, TPM3, TPM4, TPP1, TPP2, TPR, TPT1, TPX2, TRA2A, TRA2B, TRAP1, TRIM24, TRIM25, TRIM33, TRIO, TRIP12, TRIP13, TRIP6, TRIR, TRMT1, TRMT10C, TRMT1L, TRMT2A, TRMT5, TRMT6, TRNT1, TRPS1, TRRAP, TSC2, TSFM, TSHZ3, TSLIG3A, TSLIG3B, TSNAX, TSR1, TTC28, TTF2, TTI1, TTK, TTLL12, TUBG1, TUBGCP2, TUBGCP3, TUBGCP4, TUBGCP5, TUBGCP6, TUFM, TWF1, TWF2, TXNDC5, TXNL1, TYMS, U2AF1, U2AF2, U2SURP, UAP1, UBA1, UBA2, UBA5, UBAP2L, UBE2M, UBE2N, UBE2O, UBE2S, UBE2V2, UBE2Z, UBE3C, UBE4A, UBE4B, UBLCP1, UBN2, UBR4, UBR5, UBTF, UCHL1, UCHL5, UFL1, UFM1, UGDH, UGGT1, UGP2, UHRF1, UIMC1, UMPS, UNC45A, UPF1, UPF2, UQCR10, UQCRC1, UQCRC2, UQCRFS1, URB1, URB2, USO1, USP10, USP11, USP14, USP15, USP24, USP34, USP36, USP39, USP48, USP5, USP7, USP9X, UTP14A, UTP15, UTP18, UTP20, UTP25, UTP3, UTP4, UTP6, VAC14, VARS1, VBP1, VCL, VCP, VCPIP1, VDAC1, VDAC2, VDAC3, VIPAS39, VIRMA, VMP1, VPS13C, VPS26A, VPS29, VPS33B, VPS35, VPS45, VPS4B, VPS51, VPS52, VPS53, VRK1, VTA1, VWA8, WAC, WAPL, WARS1, WASHC5, WASL, WBP11, WDHD1, WDR1, WDR11, WDR12, WDR18, WDR3, WDR33, WDR36, WDR43, WDR5, WDR62, WDR70, WDR75, WDR82, WDR83, WIZ, WNK1, WRN, WRNIP1, XAB2, XDH, XPO1, XPO5, XPO7, XPOT, XRCC1, XRCC2, XRN2, YARS1, YARS2, YBX1, YBX3, YEATS2, YES1, YIF1B, YIPF5, YJU2, YLPM1, YME1L1, YTHDC1, YTHDC2, YTHDF1, YTHDF2, YTHDF3, YWHAB, YWHAE, YWHAG, YWHAH, YWHAQ, YWHAZ, YY1, ZBTB10, ZBTB21, ZBTB33, ZBTB9, ZC3H11A, ZC3H14, ZC3H18, ZC3H4, ZC3HAV1, ZC3HC1, ZCCHC8, ZDBF2, ZEB2, ZFC3H1, ZFP91, ZFR, ZG16B, ZHX3, ZKSCAN4, ZMPSTE24, ZMYM2, ZMYM3, ZMYM4, ZMYND8, ZNF106, ZNF136, ZNF146, ZNF148, ZNF207, ZNF280C, ZNF281, ZNF292, ZNF318, ZNF326, ZNF362, ZNF384, ZNF404, ZNF451, ZNF512, ZNF512B, ZNF536, ZNF609, ZNF622, ZNF638, ZNF644, ZNF687, ZNF711, ZRANB2, ZSCAN18, ZSWIM8, ZW10, ZWILCH, ZYX

Column: pgen.1010495.s014.xlsx-RAD51D_BioID_HU-PreyGene
Genes (1632): AASDHPPT, AASS, AATF, ABCB10, ABCB7, ABCD3, ABCF1, ABCF2, ABL2, ACACA, ACACB, ACADSB, ACIN1, ACOT2, ACOT7, ACOT9, ACSL4, ACTL6A, ACTN4, ACTR1A, ADAM7, ADAR, ADD1, ADNP, ADPRS, ADRM1, AFDN, AFF4, AGGF1, AGPAT1, AHCTF1, AHNAK, AHSA1, AIFM1, AIMP1, AIMP2, AKAP1, AKAP17A, AKAP8, AKAP8L, AKT1, ALDH18A1, ALYREF, AMBP, AMY2B, ANAPC1, ANAPC4, ANAPC5, ANAPC7, ANGEL2, ANKHD1, ANKRD11, ANLN, ANP32E, ANXA1, ANXA2, AP1G1, AP2M1, AP3B1, AP3D1, AP3M1, AP3S1, API5, APOB, AQR, ARCN1, ARF1, ARF4, ARF5, ARFGEF3, ARGLU1, ARHGEF2, ARHGEF3, ARID1A, ARID1B, ARID2, ARID3A, ARID3B, ARID4B, ARID5B, ARL1, ARL6IP4, ASCC3, ASH2L, ASNS, ATAD1, ATAD2, ATAD2B, ATAD3A, ATAD5, ATF3, ATG2B, ATP1A1, ATP1B3, ATP2A2, ATP2B1, ATP5F1C, ATP5MF-PTCD1, ATP5MG, ATP5PB, ATP5PO, ATP6V1H, ATRX, ATXN10, AURKB, BACC1, BAG2, BAP1, BARD1, BAZ1A, BAZ1B, BAZ2A, BBX, BCAS2, BCCIP, BCL11A, BCL11B, BCL2L2-PABPN1, BCL9L, BCLAF1, BCOR, BCORL1, BEND3, BIVM-ERCC5, BLM, BLVRA, BMS1, BOD1L1, BOP1, BPTF, BRCA1, BRCA2, BRD2, BRD4, BRD7, BRIP1, BRIX1, BRMS1L, BTAF1, BUB3, BUD13, BUD31, BYSL, C11orf58, C17orf75, C19orf47, C1QBP, C1orf35, C1orf52, C6orf120, CAAP1, CACTIN, CACYBP, CAD, CAMK2G, CAND1, CANX, CAP1, CAPN1, CASP8AP2, CASZ1, CBX1, CBX2, CBX3, CBX4, CBX5, CBX8, CCAR1, CCAR2, CCDC12, CCDC174, CCDC47, CCNK, CCNL1, CCNL2, CCNT1, CCT2, CCT3, CCT4, CCT5, CCT6A, CCT7, CCT8, CD2AP, CD2BP2, CDC16, CDC23, CDC27, CDC37, CDC40, CDC42, CDC5L, CDC7, CDC73, CDCA2, CDCA5, CDCA8, CDIPT, CDK1, CDK11B, CDK12, CDK13, CDK2, CDK2AP1, CDK5, CDK5RAP1, CDK7, CDK9, CDKN2AIP, CDS2, CDSN, CEBPZ, CENPC, CENPT, CENPV, CFAP20, CFDP1, CHAF1A, CHAF1B, CHAMP1, CHCHD2, CHD1, CHD3, CHD4, CHD6, CHD7, CHD8, CHERP, CHMP4B, CHMP5, CHORDC1, CHTF18, CIC, CIP2A, CIZ1, CKAP2, CKAP5, CLINT1, CLK3, CLN6, CLPTM1L, CLSPN, CMTR1, CNIH4, CNN3, CNOT1, COG1, COIL, COPA, COPB1, COPE, COPG1, COPG2, COPS4, COQ8A, CORO1B, COX17, COXFA4, CPNE1, CPSF1, CPSF2, CPSF3, CPSF4, CPSF6, CPSF7, CPVL, CRK, CRKL, CRNKL1, CSDE1, CSE1L, CSK, CSNK1E, CSNK2A1, CSNK2A2, CSNK2B, CSTB, CSTF2, CSTPP1, CTBP1, CTBP2, CTCF, CTNNBL1, CTNND2, CTPS1, CTR9, CTSB, CTTN, CUL4B, CUX1, CWC15, CWC22, CWC27, CYFIP1, DACH1, DAD1, DARS2, DCAKD, DCLK1, DCP1A, DCPH1, DCTN1, DCXR, DDB1, DDOST, DDX1, DDX10, DDX18, DDX19A, DDX20, DDX21, DDX23, DDX24, DDX27, DDX31, DDX39A, DDX39B, DDX3X, DDX4, DDX41, DDX42, DDX46, DDX47, DDX50, DDX52, DDX54, DDX55, DDX56, DDX6, DERL1, DERL2, DGCR8, DHCR7, DHFR, DHPS, DHRS7B, DHX16, DHX29, DHX30, DHX33, DHX38, DHX40, DHX8, DIAPH1, DIDO1, DIMT1, DIS3, DKC1, DLAT, DLD, DLGAP5, DLL4, DNAJA1, DNAJA2, DNAJA3, DNAJB1, DNAJC10, DNAJC11, DNAJC17, DNAJC8, DNM1L, DNM2, DNMT1, DNMT3A, DNTTIP2, DOCK4, DOLPP1, DOP1B, DOT1L, DPF2, DPM1, DPY30, DR1, DRG1, DRG2, DSC1, DSG1, DSP, DUT, DVL2, DVL3, DYNC1H1, DYNC1LI1, DYNLL1, DYNLT1, E2F3, E2F6, EBNA1BP2, ECD, ECH1, ECPAS, EDC4, EED, EEF2, EFTUD2, EHMT1, EHMT2, EIF2AK2, EIF2B3, EIF2S2, EIF2S3, EIF3A, EIF3B, EIF3C, EIF3D, EIF3E, EIF3F, EIF3G, EIF3I, EIF3L, EIF3M, EIF4A1, EIF4A3, EIF4G1, EIF5, EIF5A, EIF5B, EIF6, ELAC2, ELAVL1, ELF2, ELL, ELOA, ELOB, ELOC, ELOVL2, EMD, EMG1, EMSY, ENO1, ENSA, EP400, EPB41, EPB41L2, EPB41L3, EPPK1, EPRS1, ERCC4, ERCC6L, ERH, ERI1, ERLIN1, ERLIN2, ESF1, ESS2, ESYT2, ETF1, ETFA, EXOC4, EXOSC1, EXOSC10, EXOSC2, EXOSC3, EXOSC4, EXOSC6, EXOSC7, EXOSC8, FABP5, FAF2, FAM120A, FAM50A, FANCD2, FANCI, FAR1, FARSA, FARSB, FASN, FBL, FBN3, FBRS, FEN1, FER, FIP1L1, FKBP4, FLII, FLOT1, FLYWCH2, FN1, FNBP4, FOXC1, FOXK2, FRYL, FTSJ3, FUBP1, FUS, G3BP1, GAK, GALK1, GANAB, GAPDH, GAR1, GARRE1, GART, GATAD2A, GATAD2B, GCFC2, GCLM, GCN1, GEMIN4, GEMIN5, GFPT1, GIGYF2, GINS1, GLS, GLUD1, GLYR1, GMPS, GNAS, GNL2, GNL3, GOLGA4, GPALPP1, GPATCH1, GPATCH4, GPATCH8, GPHRA, GPKOW, GPR180, GRWD1, GSE1, GSK3A, GTF2A1, GTF2A2, GTF2E1, GTF2E2, GTF2F1, GTF2F2, GTF2I, GTF3C1, GTF3C3, GTF3C4, GTF3C5, GTPBP1, GTPBP4, GTSE1, H1-0, H1-3, H2AC19, H2AC6, H2AC8, H2AX, H2BC13, H2BC26, H3C7, HACD3, HACL2, HASPIN, HAT1, HAX1, HCFC1, HDAC1, HDAC2, HDGFL2, HDLBP, HEATR1, HELLS, HEXIM1, HIGD1A, HIP1R, HIVEP1, HK1, HLCS, HLTF, HM13, HMG20A, HMGA1, HMGB1, HMGN2, HMGXB4, HNRNPA1L2, HNRNPDL, HNRNPF, HNRNPH3, HNRNPUL1, HNRNPUL2, HP1BP3, HSD17B10, HSD17B12, HSDL2, HSF2BP, HSP90B1, HSPA4, HSPB1, HSPH1, HTATSF1, HUWE1, HYOU1, IARS1, ICE1, ICMT, IDH3B, IFRD1, IGBP1, IGF2BP2, IGF2BP3, IK, IMMT, IMPA2, INA, INCENP, INTS2, INTS3, IPO11, IPO4, IPO5, IPO7, IPO9, IQGAP1, IQGAP2, IRF2BP2, IRS4, ISY1, ITPA, ITPR3, IWS1, JAGN1, JMJD1C, JPT1, JPT2, JUN, JUP, KAT7, KBTBD7, KDM1A, KDM2A, KDM2B, KDM3B, KDM6A, KHDRBS1, KHSRP, KIAA1143, KIAA1217, KIF13A, KIF18B, KIF1A, KIF20B, KIF22, KIF23, KIF2A, KIF2C, KIF4A, KIF5B, KIFBP, KIFC1, KMT2A, KMT2B, KMT2C, KMT2D, KNL1, KNOP1, KPNA1, KPNA2, KPNA3, KPNA4, KPNA6, KPNB1, KPRP, KRI1, KRR1, KRTAP9-3, L3MBTL2, L3MBTL3, LARP1, LARP4, LARP7, LARS1, LAS1L, LBR, LCORL, LDHA, LDHB, LEMD3, LENG8, LEO1, LGALS3BP, LGALS7B, LIG3, LIMA1, LIN37, LIN54, LMF2, LMNA, LMNB1, LMNB2, LONP1, LPCAT1, LRP1B, LRPPRC, LRRC40, LRRC41, LRTM3, LRWD1, LSM12, LSM2, LSM4, LSM8, LTN1, LTV1, LUC7L2, LUC7L3, LYAR, LYPLA2, LYZ, MACF1, MACROH2A1, MACROH2A2, MAGED2, MAIP1, MAK16, MAP1B, MAP2K1, MAP2K2, MAP2K3, MAP4, MAP4K4, MAP7D3, MAPRE2, MASTL, MAT2A, MATR3, MBD2, MBD3, MBD4, MCCC1, MCCC2, MCM10, MCM2, MCM3, MCM3AP, MCM4, MCM5, MCM6, MCM7, MCMBP, MCU, MDC1, MDN1, MECP2, MED1, MELK, MEN1, MEPCE, MFAP1, MGA, MIER1, MKI67, MLF2, MLH1, MLLT1, MLLT6, MMS19, MNX1, MON2, MORC2, MORC3, MOV10, MPC2, MPHOSPH10, MPHOSPH8, MRE11, MRGBP, MRPL16, MRPL22, MRPL38, MRPL41, MRPL47, MRPS27, MRPS34, MRPS35, MRPS5, MRTFB, MRTO4, MSANTD2, MSH2, MSH3, MSH6, MSI1, MTA1, MTA2, MTA3, MTFP1, MTHFD1, MTHFD1L, MTPAP, MTREX, MUCL1, MUS81, MYBBP1A, MYBL2, MYO19, MYO1B, MYO1D, MYO6, MYSM1, NACA, NACC1, NAMPT, NAP1L1, NASP, NAT10, NBEA, NBN, NCAPG, NCAPG2, NCAPH, NCBP1, NCBP3, NCLN, NCOA6, NCOR1, NCOR2, NDUFA10, NDUFA13, NDUFA5, NDUFA9, NELFA, NELFB, NELFE, NFAT5, NFIA, NFIB, NFIC, NFRKB, NHP2, NIFK, NIPBL, NKAP, NKAPD1, NKRF, NLE1, NMD3, NME2, NNT, NOC2L, NOC3L, NOC4L, NOL10, NOL11, NOL6, NOL7, NOL8, NOL9, NOLC1, NOM1, NOP14, NOP2, NOP53, NOP56, NOP58, NOPCHAP1, NPAT, NPEPPS, NPM3, NR2C2, NSA2, NSD1, NSD2, NSD3, NSF, NSFL1C, NSRP1, NSUN2, NT5DC2, NUBP2, NUCKS1, NUDC, NUDT21, NUFIP2, NUMA1, NUP107, NUP133, NUP153, NUP155, NUP160, NUP188, NUP205, NUP214, NUP50, NUP85, NUP93, NUP98, NVL, NXF1, OGT, ORC2, ORC3, OSBPL8, P4HA1, P4HA2, PABIR2, PAF1, PAK4, PALB2, PAPOLA, PARN, PARP9, PATL1, PAXBP1, PAXIP1, PBRM1, PC, PCBP1, PCBP2, PCCA, PCCB, PCF11, PCGF6, PCID2, PCM1, PCMT1, PCNA, PCNP, PCYT1A, PDAP1, PDCD11, PDCD4, PDCD5, PDCD6, PDCD6IP, PDIA6, PDLIM1, PDS5A, PDS5B, PELO, PES1, PEX14, PFKL, PFKP, PFN1, PGAM1, PGAM5, PHAX, PHB1, PHB2, PHC3, PHF14, PHF2, PHF21A, PHF3, PHF6, PHF8, PHGDH, PHIP, PHRF1, PI4KA, PIAS2, PIGK, PIGS, PIGU, PIK3C2A, PINX1, PITX1, PKM, PKN2, PKP1, PKP2, PLK1, PLRG1, PML, PMS1, PNISR, PNN, PNO1, POGZ, POLA1, POLA2, POLD1, POLD3, POLDIP3, POLE, POLH, POLR1C, POLR2A, POLR2B, POLR2C, POLR2E, POLR2H, POLR3A, POLR3C, POLRMT, POM121C, POP1, POP7, PPA1, PPAN, PPAN-P2RY11, PPHLN1, PPIA, PPIE, PPIH, PPIL1, PPIL2, PPIL3, PPIL4, PPM1F, PPM1G, PPP1CA, PPP1CC, PPP1R10, PPP1R2, PPP2R2B, PPP4C, PPP4R2, PPP4R3A, PPP6C, PQBP1, PRCC, PRDM16, PRDX2, PRDX6, PRH1, PRIM1, PRKACB, PRKAG1, PRKCD, PRKDC, PRMT1, PRP4K, PRPF19, PRPF3, PRPF38A, PRPF4, PRPF40A, PRPF6, PRPS1L1, PRPS2, PRR12, PRRC2A, PRRC2B, PRUNE1, PSIP1, PSMA6, PSMC1, PSMC2, PSMC4, PSMC5, PSMC6, PSMD1, PSMD14, PSMD2, PSMD3, PSMD4, PSMD6, PSME3, PSME3IP1, PSPC1, PTBP1, PTDSS1, PTDSS2, PTGR3, PUF60, PUM3, PURA, PURB, PUS1, PUS7, PWP1, PWP2, PYCR2, PYGB, PYGL, QRICH2, QSER1, RAB10, RAB1B, RAB21, RAB5C, RACGAP1, RACK1, RAD18, RAD21, RAD50, RAD51B, RAD51C, RAE1, RAI1, RALY, RAN, RANBP1, RANBP2, RANBP3, RANBP6, RANGAP1, RARS1, RAVER1, RB1, RBBP4, RBBP6, RBBP7, RBFOX2, RBM11, RBM12B, RBM14, RBM15, RBM17, RBM19, RBM20, RBM22, RBM25, RBM26, RBM27, RBM28, RBM33, RBM34, RBM39, RBM5, RBM6, RBM7, RBMX, RCC2, RCL1, RCOR3, RER1, REXO4, RFC1, RFC2, RFC3, RFC5, RFX1, RFX5, RHEB, RHOT2, RIF1, RING1, RLF, RMP64, RNF113A, RNF169, RNF2, RNF20, RNF213, RNPS1, RO60, RPA1, RPA2, RPA3, RPAP3, RPF2, RPL14, RPL18A, RPL22, RPL24, RPL26, RPL27A, RPL28, RPL29, RPL32, RPL34, RPL35A, RPL36A, RPL36AL, RPL37, RPL37A, RPL7L1, RPN1, RPN2, RPP14, RPP25L, RPP30, RPP40, RPRD1B, RPRD2, RPS10-NUDT3, RPS12, RPS13, RPS15, RPS23, RPS24, RPS27, RPS27A, RPS27L, RPS29, RPS6KA3, RPS6KB2, RPS7, RPTOR, RRBP1, RREB1, RRP12, RRP15, RRP1B, RRP7A, RRP8, RRP9, RRS1, RSBN1L, RSF1, RSL1D1, RSRC2, RTCA, RTCB, RTF1, RTRAF, RUVBL1, S100A8, SAE1, SAFB, SAFB2, SALL1, SALL2, SAMHD1, SAP130, SAP18, SAP30BP, SART1, SART3, SATB1, SBNO1, SBSN, SCAF1, SCAF11, SCAF4, SCML2, SCRIB, SDAD1, SDE2, SEC11A, SEC16A, SEC22B, SEC23A, SEC24A, SEC24C, SEC31A, SEC61A1, SEC63, SEMA3G, SENP1, SENP3, SENP6, SERBP1, SERPINB12, SERPINH1, SET, SETD1A, SETD2, SF1, SF3A1, SF3A2, SF3A3, SF3B2, SF3B4, SF3B5, SF3B6, SFN, SFSWAP, SFXN1, SFXN4, SGF29, SGO2, SHPK, SHROOM3, SIN3A, SIN3B, SKIC2, SKIC3, SKIC8, SKP1, SLBP, SLC16A1, SLC19A1, SLC1A5, SLC25A1, SLC25A10, SLC25A11, SLC25A13, SLC25A17, SLC25A22, SLC25A3, SLC25A4, SLC27A2, SLC27A3, SLC2A1, SLC4A1AP, SLF2, SLFN11, SLK, SLTM, SLU7, SLX4, SLX4IP, SLX9, SMARCA1, SMARCA2, SMARCA4, SMARCA5, SMARCAD1, SMARCB1, SMARCC1, SMARCC2, SMARCD2, SMARCE1, SMC1A, SMC2, SMC3, SMC4, SMCHD1, SMN2, SMNDC1, SMPD4, SND1, SNRNP200, SNRNP40, SNRPA, SNRPA1, SNRPB2, SNRPC, SNRPD2, SNRPE, SNRPF, SNRPG, SNTB2, SNU13, SNW1, SNX2, SOAT1, SON, SPART, SPDL1, SPEF2, SPEN, SPNS1, SRBD1, SRCAP, SREK1, SRFBP1, SRP14, SRP68, SRP9, SRPK1, SRPK2, SRPRA, SRPRB, SRRM1, SRRM2, SRRT, SRSF1, SRSF10, SRSF11, SRSF2, SRSF3, SRSF4, SRSF5, SRSF6, SRSF7, SRSF9, SSB, SSR3, SSR4, SSRP1, STAG2, STAT1, STAT3, STAU1, STEEP1, STMN1, STOML2, STRAP, STRIP1, STT3A, SUB1, SUDS3, SUGP1, SUGP2, SULT1A1, SUN1, SUPT16H, SUPT3H, SUPT5H, SUPT6H, SUPT7L, SURF4, SURF6, SUZ12, SYMPK, TADA1, TADA3, TAF1, TAF10, TAF15, TAF3, TAF4, TAF5L, TAF6, TAF6L, TAF7, TAF9, TAF9B, TAGLN2, TAOK2, TARDBP, TASOR, TASOR2, TBK1, TBL2, TBL3, TCERG1, TCF20, TCOF1, TCP1, TECR, TELO2, TET1, TEX10, TFAP2A, TFDP1, TFIP11, TGM3, THOC2, THOC3, TIGAR, TIMELESS, TIMM23B, TIMM44, TIMM50, TIPRL, TK1, TKT, TLE3, TLN1, TM9SF3, TMCO1, TMED10, TMED5, TMEM165, TMEM33, TMEM41B, TMEM97, TMPO, TMTC3, TNPO3, TOE1, TOMM22, TOP1, TOP2A, TOP2B, TOPBP1, TOR1AIP1, TOR1AIP2, TOX4, TP53, TP53BP1, TPM1, TPM3, TPR, TPX2, TRA2A, TRA2B, TRAP1, TREX2, TRIM24, TRIM25, TRIM33, TRIO, TRIP12, TRIP13, TRIR, TRMT1, TRMT10C, TRMT1L, TRMT5, TRMT6, TRPS1, TSFM, TSHZ3, TSLIG3B, TSNAX, TSR1, TTC27, TTC28, TTI1, TTK, TTLL12, TUBG1, TUBGCP2, TUFM, TXNL1, TYMS, U2AF1, U2AF2, U2SURP, UBA2, UBAP2L, UBE2N, UBE2O, UBE3C, UBE4A, UBLCP1, UBN1, UBN2, UBR4, UBR5, UBTF, UFL1, UHRF1, UIMC1, UNC45A, UPF1, UQCRC2, URB1, USP10, USP11, USP14, USP15, USP24, USP36, USP48, USP7, USP9X, UTP14A, UTP15, UTP18, UTP20, UTP3, UTP4, UTP6, VARS1, VCP, VCPIP1, VDAC1, VDAC2, VDAC3, VIRMA, VMP1, VPS51, VPS52, VPS72, VRK1, WAC, WAPL, WARS1, WBP11, WDHD1, WDR12, WDR3, WDR33, WDR36, WDR43, WDR5, WDR70, WDR75, WDR76, WDR81, WDR82, WDR83, WIPI2, WIZ, WRN, WRNIP1, WWOX, XAB2, XDH, XIAP, XPC, XPO1, XPO5, XPO7, XPOT, XRCC1, XRCC2, XRN2, YARS1, YARS2, YBX1, YBX3, YEATS2, YJU2, YLPM1, YTHDC1, YTHDC2, YTHDF1, YTHDF2, YWHAB, YWHAE, YWHAZ, YY1, YY1AP1, ZBTB10, ZBTB21, ZBTB33, ZBTB35, ZBTB9, ZC3H11A, ZC3H14, ZC3H18, ZC3H4, ZC3HAV1, ZC3HC1, ZCCHC8, ZDBF2, ZEB1, ZEB2, ZFC3H1, ZFP82, ZFP91, ZFR, ZG16B, ZHX3, ZKSCAN4, ZMYM1, ZMYM2, ZMYM3, ZMYM4, ZMYND8, ZNF106, ZNF136, ZNF146, ZNF148, ZNF174, ZNF24, ZNF280B, ZNF280C, ZNF281, ZNF318, ZNF326, ZNF362, ZNF384, ZNF451, ZNF512, ZNF512B, ZNF516, ZNF536, ZNF592, ZNF608, ZNF622, ZNF629, ZNF638, ZNF644, ZNF687, ZNF711, ZNF830, ZRANB2, ZSCAN21
